Gene lists read by software from the paper's tables and supplementary files (Rummagene). Names were converted to human gene symbols, whatever the organism studied; row order is not kept.

Genes (12): GCLM, TET2, DNMT3A, DNMT3L, NQO1, ACTB, CBS, GCLC, DNMT3B, DNMT1, TET1, TET3
Column: 42003_2024_7424_MOESM1_ESM.pdf-0-RT-PCR

Genes (5): GCLC, CBS, GCLM, NQO1, ACTB
Column: 42003_2024_7424_MOESM3_ESM.xlsx-Fig_4B-Unnamed_1

Genes (8): TET3, DNMT3A, ACTB, DNMT1, TET2, DNMT3B, TET1, DNMT3L
Column: 42003_2024_7424_MOESM3_ESM.xlsx-Supplemental_Fig_S7B-Unnamed_1

Paper: PMC11704341
